Paper: PMC6196797
Gene lists read by software from the paper's tables and supplementary files (Rummagene). Names were converted to human gene symbols, whatever the organism studied; row order is not kept.

Column: OMCL2018-8515343.nxml--Gene
Caption: GAPDHSREBP1cFASNSCD1CD36DGAT1PLIN2PLIN4ApoBIL-6TGFβ1TGFβ2hATF6hCHOPhIRE1BECN1LC3POLR3GTAB3PKCδ
Genes (13): PRRT2, BECN1, IL6, TAB3, PLIN4, DGAT1, POLR3G, MAP1LC3A, PLIN2, FASN, CD36, SCD, GAPDH
